Paper: PMC5028897
Gene lists read by software from the paper's tables and supplementary files (Rummagene). Names were converted to human gene symbols, whatever the organism studied; row order is not kept.

Column: fendo-07-00131.nxml--Gene
Caption: targeted to most of the coding exons of goiter-associated genes (Goiter Ampliseq panel, Table **1**)  Genes and exons included in Goiter Ampliseq panelNRASTPOTHRBIYDSLC26A4TGRETHRASKRASTSHRDICER1DUOX2DUOXA2SLC5A5KEAP1
Genes (15): TSHR, HRAS, DICER1, TG, KRAS, THRB, NRAS, DUOX2, DUOXA2, SLC26A4, IYD, KEAP1, SLC5A5, TPO, RET
